Paper: PMC9363854
Source: Rummagene, which extracts columns of genes from supplementary tables. Genes are given as human symbols even where the study used another organism, and not in the table's order.

Column: 12977_2022_Article_604.nxml--Gene
Caption: research and led to several advances towards creating NHP models of human disease. Table **1**  Embryo-based genome editing reports in NHPs with an objective towards creating models of human diseaseDAX1*DMDp53ASPMPRRT2SHANK3SIRT6PINK1BMAL1PKD1CCR5LMNA
Genes (10): SIRT6, PRRT2, PKD1, SHANK3, DMD, LMNA, CCR5, PINK1, BMAL1, ASPM
